Paper: PMC10757169
Source: Rummagene, which extracts columns of genes from supplementary tables. Genes are given as human symbols even where the study used another organism, and not in the table's order.

Column: main.nxml--Unnamed_0
Caption: their COPM goals while using the NuroSleeve independently at home and in the community. **Table 3**  Baseline and post assessment scoresNS1BBTABILHANDLogit (SE)PROMIS SF V2.0T-Metric (SD)NS3NS4NS6NS7
Genes (5): SOS1, BRAF, PTPN11, NRAS, KRAS
